Source: Rummagene, which extracts columns of genes from supplementary tables. Genes are given as human symbols even where the study used another organism, and not in the table's order.

Genes (14): BTK, CAT, CCNA2, CDC25C, CDH3, CDK1, CHEK1, CYBB, ECT2, ERO1A, FANCD2, FBLN5, GJB2, GPR37
Column: OMCL2022-4022896.nxml--Gene
Caption: SLC1A1, TRPA1, UBE2C, and XDH significantly correlated with the poor prognosis of LAC patients (**Table 3**)  The expression levels of oxidative stress-related DEGs are significantly correlated with the poor prognosis of LAC patientsNOX5NUDT1OATPLK1PRKAA2PTPRNRGS14SELENBP1SELENOPSLC1A1TPRA1UBE2CXDH

Genes (14): GPX3, GPX8, HMGA1, ITGAL, ITGB4, KCNA5, LRRK2, MCM4, MELK, MMP14, MMP3, MYBL2, NFIX, NOX4
Column: OMCL2022-4022896.nxml--Gene_1

Genes (13): NOX5, NUDT1, OAT, PLK1, PRKAA2, PTPRN, RGS14, SELENBP1, SELENOP, SLC1A1, TPRA1, UBE2C, XDH
Column: OMCL2022-4022896.nxml--Gene_2

Genes (40): AGRP, ALOX5, ANGPTL7, AQP1, BMP2, CA3, CAT, CD36, CHRNA4, CRYAB, CYP1A1, DUOX1, EDN1, EGR1, EPAS1, ERBB4, FBLN5, FOS, GPX3, HBEGF, HMOX1, HYAL1, IL6, JUND, KCNA5, KLF2, KRT1, LRRK2, MGAT3, MSRB3, NFIX, NR4A3, RCAN1, RETN, SCGB1A1, SELENOP, SESN1, SLC1A1, SNCA, TLR4
Column: OMCL2022-4022896.nxml--Gene_3

Paper: PMC9246616
